Paper: PMC4599427
Source: Rummagene, which extracts columns of genes from supplementary tables. Genes are given as human symbols even where the study used another organism, and not in the table's order.

Column: jah30004-e001980.nxml--Gene
Caption: GWAS in European ancestry populations have identified 10 major loci for AF.**3**  Allelic Association of 6 GWAS SNPs With AF in GeneID Population IP adjPRRX1CAV1C9orf3SYNPO2LSYNE2HCN4
Genes (6): AOPEP CAV1 HCN4 PRRX1 SYNE2 SYNPO2L
